Paper: PMC2809935
Source: Rummagene, which extracts columns of genes from supplementary tables. Genes are given as human symbols even where the study used another organism, and not in the table's order.

Column: v1.xml-Table_1-gene_symbol
Genes (41): ABHD11, ACAA2, ACADS, ACSS1, AGR2, AKR1C2, ALDH2, ANXA4, ATP5IF1, CALR, CEACAM6, CLC, CPS1, CSTB, CTSE, ECHS1, ERO1A, FABP1, FCGBP, GOLIM4, HMGCS2, HSD17B2, HSPE1, ITLN1, ITLN2, MUC4, P4HB, PDIA3, PDIA4, PNMA2, POU3F1, PSMD3, PTMA, RAB27B, S100A11, S100A6, S100P, TFF3, THEM6, TXNDC12, UTS2
